Paper: PMC12597805
Gene lists read by software from the paper's tables and supplementary files (Rummagene). Names were converted to human gene symbols, whatever the organism studied; row order is not kept.

Column: sj-docx-1-jcb-10.1177_0271678X251389379.docx-2-Gene_Target
Genes (21): MMP2, CDH5, PECAM1, MMP14, ACTA2, MMP7, CNN1, MMP1, SOX2, OCLN, MMP12, CD34, GAPDH, MMP13, MMP9, MMP3, PDGFRB, MCAM, CLDN5, TAGLN, NANOG
